Gene lists read by software from the paper's tables and supplementary files (Rummagene). Names were converted to human gene symbols, whatever the organism studied; row order is not kept.

Genes (12): CYP2A6, CYP2B6, CYP2C9, CYP3A5, UGT1A10, UGT1A3, UGT1A4, UGT1A6, UGT1A8, UGT1A9, UGT2B15, UGT2B7
Column: EPI-67-4037-s010.xlsx-VPA_DrugDB-Gene

Paper: PMC13525567
